Gene lists read by software from the paper's tables and supplementary files (Rummagene). Names were converted to human gene symbols, whatever the organism studied; row order is not kept.

Genes (6): TRPA1, TRPC4, TRPM8, TRPV1, TRPV3, TRPV4
Column: pharmaceuticals-11-00100.nxml--Targets
Caption: are crucial tools for revealing the biological function of TRP channels in itch sensation (**Table 1**)  Ligands of itch-related TRP channelsTRPA1TRPV1TRPV3TRPV4TRPC4TRPC5TRPC6TRPC4TRPC5TRPM8TRPA1TRPM8

Paper: PMC6316386
